Gene lists read by software from the paper's tables and supplementary files (Rummagene). Names were converted to human gene symbols, whatever the organism studied; row order is not kept.

Genes (6): POLR2F, POLR2H, POLR3A, POLR3C, POLR3F, POLR3G
Column: gkn272.nxml--Pol_III_subunit; gkn272.nxml--Alternative_names
Caption: stable subcomplex with RPC3 and RPC7 (11,14,15) (Alternative names for subunits are listed in **Table 1**)  Alternative names used for the pol III subunits investigated in this studyRPC155RPC62RPC39RPC32RPB14.4RPB17

Paper: PMC2441808
